Source: Rummagene, which extracts columns of genes from supplementary tables. Genes are given as human symbols even where the study used another organism, and not in the table's order.

Genes (897): A2ML1, ABCA12, ABHD17C, ABRACL, ABTB3, ACAP2, ACAT2, ACOT8, ACTB, ACTG1, ACTN1, ACTR3, ADM, AGPAT4, AHCYL2, AIMP2, AK1, AK2, AKR1B1, ALG14, ALG3, ANKRD22, ANKRD9, ANLN, ANO1, ANXA1, ANXA3, AOPEP, AP1M2, APLNR, APMAP, AQP5, ARAP2, AREG, ARF3, ARG1, ARG2, ARHGAP4, ARHGEF39, ARHGEF4, ARID3A, ARL8B, ARMH4, ARPC4, ARPC5L, ARPP19, ARRB1, ASMTL, ASNS, ASRGL1, ASS1, ATG4D, ATOX1, ATP12A, ATP6V0E1, ATP6V1B2, ATXN10, AURKA, AURKB, AVEN, AVIL, AVPI1, B3GALNT2, B3GNT5, B3GNT8, B4GALT5, BACE2, BAG3, BAIAP2L1, BAK1, BCAM, BCL2A1, BCL2L11, BCL3, BDKRB2, BICDL2, BIN1, BLOC1S2, BLZF1, BMP2K, BMP7, BNC1, BPNT2, BRINP1, BRMS1, C1GALT1, C1QTNF6, C2CD2L, C6orf132, CA2, CACNG4, CALM1, CALM2, CALM3, CALML5, CAMK2A, CANT1, CAP1, CAPG, CAPN1, CAPRIN2, CARHSP1, CASP14, CCDC141, CCDC148, CCDC160, CCDC167, CCDC85C, CCL11, CCL20, CCL21, CCL5, CCNA2, CCNB1, CCNB2, CD24, CD320, CD47, CDA, CDC34, CDC42EP3, CDCA2, CDCA3, CDCP1, CDH3, CDK1, CDK17, CDSN, CDV3, CELF1, CEMIP2, CENPA, CENPE, CENPK, CENPN, CENPT, CENPW, CENPX, CEP19, CEP55, CEP78, CERS1, CERS3, CFAP161, CFL1, CHAC1, CHI3L1, CHI3L2, CISD2, CITED4, CKAP2, CKAP2L, CKAP4, CKB, CKMT1A, CLCA2, CLCF1, CLDN4, CLIC3, CMC2, CNFN, CNKSR1, CNN2, CNN3, COBL, COL27A1, COMTD1, CORO1A, CORO1C, COTL1, COX8A, COXFA4L2, CPEB2, CPXM2, CRABP1, CRYL1, CRYM, CSE1L, CSKMT, CSNK1A1, CSRP2, CSTB, CTBP2, CTH, CTHRC1, CTNNBIP1, CTSA, CWH43, CXCL2, CXCL3, CXCL8, CYB5B, CYCS, CYP27B1, CYP3A4, CYP51A1, CYTH3, DACT2, DBNL, DCBLD1, DCBLD2, DCXR, DDX39A, DEF6, DEGS2, DENND2C, DENND2D, DESI2, DFFA, DGAT1, DHX32, DIAPH3, DLGAP5, DLX4, DNAJA1, DNAJB1, DNAJB4, DNAJB6, DNAJC15, DNAJC25, DNASE1L1, DOHH, DSC2, DSC3, DSG1, DSG3, DSP, DUOXA1, DUSP14, DUSP8, DYNLL1, DYRK3, EAF1, ECT2, EFL1, EHBP1L1, EHD1, EIF1AX, EIF2AK2, EIF2S1, EIF4E, EIF5A, EIF6, ELF3, ELL2, ELOVL5, EN1, ENAH, ENDOD1, ENO1, EPGN, EPHA2, EPHB3, EPN3, EPS8L2, ERCC8, EREG, ERO1A, ESM1, ESPL1, ETF1, ETHE1, ETV2, ETV3, EZH2, FABP3, FABP4, FAIM2, FAM110A, FAM111B, FAM131C, FAM162A, FAM20B, FAM32A, FAM81A, FAM89A, FANCD2, FBLIM1, FBXO45, FBXW2, FDFT1, FDPS, FHL2, FHL3, FKBP10, FKBPL, FLVCR2, FMNL2, FNDC1, FOS, FOSL1, FOXF1, FSCN1, FSD2, G3BP1, GAL, GALK1, GALNT6, GAPDH, GAREM1, GARS1, GBE1, GCH1, GFRA2, GGCT, GIPC1, GJA1, GJB2, GJB6, GLO1, GLRX, GLTP, GMFB, GNA12, GNA15, GNB1L, GNG12, GNG5, GNL1, GOLT1B, GOT2, GPC1, GPR15LG, GPR65, GPRC5A, GPSM2, GPT2, GPX1, GRB2, GRHL3, GRK6, GRN, GSPT1, GSTA1, GSTP1, GUCA1A, GUSB, GYG1, H2AC6, H2AZ1, HABP4, HBEGF, HCCS, HDAC1, HEBP2, HELLS, HERC3, HERC4, HIF1A, HIKESHI, HK2, HMGCS1, HMOX2, HPCA, HPRT1, HS3ST1, HSD17B2, HSPA4L, HSPA5, HSPA8, HSPB8, HSPH1, HYCC1, IDI1, IER3, IFI27, IFNLR1, IGFBP2, IGFL1, IL18, IL1A, IL1B, IL1RN, IL36A, IL36G, IL36RN, IMPDH1, INPP1, INPP5B, IQGAP3, IRF7, ISG15, ISG20, ISYNA1, ITGA1, ITGB6, IVL, IVNS1ABP, IYD, JPT1, JUNB, JUP, KAT5, KBTBD2, KCTD1, KCTD11, KIF11, KIF15, KIF20A, KIF2C, KIF5B, KIFC1, KLC1, KLC3, KLF5, KLHL18, KLHL40, KLK10, KLK12, KLK13, KPNA2, KRT1, KRT10, KRT14, KRT17, KRT5, KRT6A, KRT6B, KRT78, KRT80, KRT9, KRTCAP3, LAD1, LCK, LDLR, LETM1, LGALSL, LIG3, LIMA1, LLGL1, LMNA, LMNB1, LMTK2, LMTK3, LNX2, LPO, LRATD1, LRP12, LRRC3B, LRRC8A, LSM12, LXN, LY6G6C, LYPD3, LYPLA1, LYZL1, LZTS1, MACO1, MAL, MANF, MAP2, MAP4K4, MAP7D1, MAPK1, MAPK13, MAPK14, MAPK3, MAPK6, MAPK8IP1, MAPKAPK3, MAPRE1, MARCHF3, MARCKS, MARCKSL1, MARK4, MCC, MCM4, MCM5, MCUB, MDFI, MED28, METRNL, MEX3D, MFF, MICALL1, MID1, MIF, MIS18A, MIS18BP1, MKI67, MKNK2, MKRN1, MMP12, MMP28, MMP3, MMP9, MND1, MOB1A, MOCOS, MOV10, MPZL2, MPZL3, MRC2, MRPL55, MRPS12, MRPS17, MRPS25, MSMO1, MSN, MST1R, MT-ND6, MTFR2, MTHFD1L, MVD, MVK, MVP, MXD1, MYBL2, MYH9, MYL6, MYL6B, MYO1B, MYO5A, NAA15, NAB1, NCCRP1, NDC80, NDEL1, NDRG1, NDUFA11, NECTIN1, NFKBIZ, NHERF1, NME1, NME2, NOCT, NOL6, NPM3, NQO2, NRBP1, NSDHL, NT5C2, NT5C3A, NT5DC2, NUCB2, NUDT21, NUDT4, NUDT5, NUF2, NUP50, NUP93, NXT1, OGFOD1, OOEP, OPTN, ORAI2, OSBPL2, OSTN, OTUB1, OTUB2, OVOL2, P2RX5, P2RY2, P3H4, P4HB, PACS1, PACSIN3, PBK, PBX3, PCLAF, PCSK1N, PDLIM5, PDZK1IP1, PERP, PEX11A, PFKP, PFN1, PGAM1, PGF, PGK1, PGM3, PGP, PGS1, PHLDA1, PHLDA2, PHLDB3, PI3, PIAS2, PIM1, PITPNA, PITX1, PJA2, PKD2L1, PKM, PKP1, PKP4, PLA2G4A, PLAU, PLAUR, PLCD1, PLD1, PLEKHA4, PLEKHB2, PLIN3, PLK1, PLK2, PLPP2, PLS1, PLS3, PLVAP, PMVK, PNPLA8, POLR1D, POLR3B, POLR3G, POLRMT, PPA1, PPARD, PPIC, PPIF, PPM1G, PPP1CB, PPP1R2, PPP2CB, PPP2R1B, PPP2R2B, PPP2R5A, PRAG1, PRC1, PRDM4, PRDX5, PRDX6, PRKAG2, PRKAR1A, PRR14L, PRSS12, PRSS23, PRSS27, PRUNE1, PRXL2A, PSAT1, PSD, PSMG2, PSORS1C2, PSTPIP2, PTGFRN, PTGS2, PTHLH, PTPRR, PTTG1, PVR, PXK, PYGL, R3HDM4, RAB10, RAB25, RABAC1, RABGGTA, RACGAP1, RALGPS2, RANGAP1, RAP1GDS1, RAP2B, RARRES1, RASSF5, RBKS, RCAN1, RCOR1, REEP4, REXO2, RGS4, RHCG, RHNO1, RHOA, RHOD, RHOQ, RND1, RND3, RNF122, RNF19B, RNH1, RPL22L1, RPP21, RPS6KA3, RPS6KA4, RRAS2, RRM2, RSPH10B, RTN2, RTN4RL2, S100A11, S100A12, S100A14, S100A16, S100A2, S100A8, S100A9, SACK1B, SACK1G, SAMD10, SAMD9, SAR1A, SAR1B, SARS1, SAT1, SCD, SCGB1C1, SCLY, SCN1B, SCNN1A, SCNN1B, SCNN1D, SDC4, SDCBP2, SDF2L1, SEPSECS, SEPTIN10, SEPTIN8, SERF1A, SERP1, SERPINB1, SERPINB13, SERPINB2, SERPINB4, SERPINB5, SERPINB8, SERTM1, SEZ6, SFN, SGK1, SGMS2, SGO1, SH2D2A, SH3D19, SH3RF2, SHB, SIPA1L2, SIRT6, SKA1, SKA3, SLC16A1, SLC17A7, SLC1A4, SLC25A25, SLC28A3, SLC29A2, SLC2A1, SLC30A1, SLC35C1, SLC35E3, SLC35F6, SLC35G2, SLC38A7, SLC43A3, SLC44A3, SLC52A3, SLC5A1, SLC66A2, SLC6A14, SLC6A8, SLC7A5, SLCO4A1, SLURP1, SMAGP, SMIM8, SMOX, SMTN, SMTNL2, SMYD2, SNAP29, SORD, SOX15, SPATA2L, SPC24, SPDL1, SPRYD7, SPTLC2, SQLE, SQOR, SRA1, SRGAP1, SRI, SRSF3, STAC, STAP2, STARD10, STEAP1, STEAP2, STIL, STK38L, STMN4, STRN, STUB1, STX3, SUCO, SULT2B1, SURF6, TAF13, TAF15, TAGLN2, TAOK3, TBC1D30, TBC1D7, TBCB, TCAF2, TCN1, TENM2, TENT5B, TFR2, TFRC, TGM1, TGM3, THBS4, TIMM22, TJP1, TK1, TM4SF1, TM4SF18, TM4SF5, TMED10, TMEM125, TMEM14A, TMEM171, TMEM40, TMEM45B, TMEM54, TMEM79, TMOD3, TMPRSS4, TMSB10, TMX3, TNFAIP1, TNFAIP3, TNFRSF10D, TNFRSF12A, TNNC1, TOM1, TOR1AIP2, TPCN2, TPI1, TPM4, TPMT, TRAF3IP2, TRAF5, TRAPPC2, TRIB3, TRIM25, TRPS1, TRPV3, TSC22D1, TSC22D2, TSLIG3A, TSPO, TTC22, TTLL7, TTR, TTYH2, TUBA1A, TUBA1C, TUBB, TUBB2A, TUBB3, TUBG1, TUBG2, TXN, TXNDC17, UACA, UBA1, UBAP1, UBASH3B, UBE2D3, UBE2E1, UBE2G2, UBE2M, UBE2N, UBE2Q2, UBE2S, UBE2V2, UBFD1, UCHL3, UGP2, UPP1, UQCR11, VEGFA, VLDLR, VSIR, VSNL1, WDFY2, WDR1, WDR47, WDR77, WDR83OS, WFDC5, WNT10A, WNT5B, WWTR1, XPO5, YIPF6, YME1L1, YPEL3, YWHAQ, YWHAZ, ZDHHC13, ZDHHC21, ZNF207, ZNF385A, ZNF706
Column: 41598_2022_17111_MOESM1_ESM.xlsx-UP_M4-symbol
Caption: that good quality libraries with an average size of 7.7 million reads (S2 = **1**)  Supplementary Information 1

Genes (1301): AADACL3, AASS, ABAT, ABCA1, ABCA10, ABCA5, ABCA6, ABCG2, ABHD1, ABHD10, ABHD5, ABR, ABTB1, ACAD10, ACAD11, ACAD8, ACAD9, ACAT1, ACE2, ACER3, ACKR1, ACKR4, ACOT2, ACOT7, ACOX2, ACSBG1, ACSL1, ACSL3, ACSM1, ACSS1, ACSS2, ACSS3, ACTA2, ACTG2, ACVR2B, ACY1, ACYP2, ADAMTS19, ADAMTSL3, ADAMTSL4, ADAT2, ADCY2, ADD3, ADGRA3, ADGRD1, ADGRG1, ADGRG6, ADH6, ADHFE1, ADIG, ADIPOR2, ADIRF, ADORA1, ADSS1, AFF1, AGK, AGMO, AGTR1, AK4, AKAP12, AKAP7, AKAP8L, AKR1C3, AKR7A2, ALCAM, ALDH1A1, ALDH1L2, ALDH2, ALDH3A2, ALDH5A1, ALMS1, ALOX5, ALOX5AP, AMACR, AMIGO2, AMOT, ANGPT2, ANGPT4, ANGPTL1, ANGPTL4, ANGPTL5, ANKH, ANKRD27, ANKS1A, ANO3, ANTXR2, AOC3, AOX1, AP4M1, APLP1, APOA1, APOD, APOE, AQP9, ARHGAP10, ARHGAP24, ARHGAP6, ARHGEF19, ARHGEF25, ARHGEF28, ARL13B, ARL6, ARL6IP5, ARMC12, ARMCX3, ARRDC3, ARSB, ARSK, AS3MT, ASAH1, ASCC1, ASPH, ATF3, ATG14, ATP11C, ATP13A4, ATP13A5, ATP1A2, ATP6V1B1, AXDND1, AZIN2, B3GALT2, B3GALT4, B4GALT3, B4GALT6, BAMBI, BBOX1, BBS2, BCAS1, BCAT2, BCL6, BCL7A, BEND5, BEX2, BHLHE41, BLTP2, BMAL1, BMP4, BMX, BOC, BRD3, BRI3BP, BTC, BUD13, C17orf58, C1D, C1QTNF7, C1R, C2, C2CD2, C3, C4A, C4BPA, C6, C7, CA4, CA5B, CALB1, CALCB, CALCOCO2, CALHM4, CAMTA1, CAT, CATSPERG, CAV1, CAVIN1, CAVIN4, CBLN2, CBX6, CBY1, CCDC14, CCDC191, CCDC3, CCDC30, CCDC57, CCDC85A, CCDC9B, CCL26, CCN3, CCN5, CCND3, CCSER1, CD200, CD300LG, CD302, CD34, CD36, CD55, CD99L2, CDCA7L, CDH4, CDK18, CDK3, CDKL2, CDR2, CEACAM1, CEP112, CEP126, CEP70, CEP85L, CERS2, CERS4, CERS5, CES3, CES4A, CFH, CGN, CGNL1, CHD1L, CHD6, CHODL, CHPT1, CHRDL1, CHST1, CHST14, CIART, CIDEA, CIRSR, CITED2, CLDN10, CLDN11, CLDN3, CLDN5, CLDN8, CLEC3B, CLK1, CLMN, CLMP, CLSTN3, CLU, CLYBL, CMBL, CMTM7, CMYA5, CNN1, CNTFR, COCH, COG1, COL11A1, COL16A1, COL6A1, COL6A2, COLEC12, COMT, COP1, COQ8A, CPA4, CPE, CPEB1, CPEB3, CPED1, CPNE8, CPVL, CPZ, CR2, CRACD, CRAT, CREB5, CREBRF, CREG1, CRIM1, CRISP3, CRISPLD1, CRISPLD2, CRNN, CROT, CRPPA, CRTAC1, CSF1, CSNK2A2, CSPG4, CSPP1, CST6, CTDSPL2, CTSH, CTTNBP2, CXCL12, CXCR4, CYB5R3, CYFIP2, CYP11A1, CYP17A1, CYP1A1, CYP26B1, CYP27A1, CYP27C1, CYP2B6, CYP2R1, CYP4V2, CYP8B1, CYRIA, CYSTM1, CYYR1, DACH1, DAPL1, DBP, DCN, DDAH1, DDAH2, DDHD1, DDHD2, DECR1, DEPP1, DES, DGAT2L6, DGKE, DHRS12, DHRS3, DHRS7B, DIPK1B, DIRAS3, DKK1, DKK3, DLC1, DMTF1, DNAI7, DNAJC12, DNAJC18, DNAJC6, DNM1, DOK5, DPYSL2, DSG2, DST, DTWD1, DTX2, DYNC1I1, DYNLRB2, DYRK1B, DZANK1, DZIP1L, E2F6, EBF2, ECH1, ECHDC1, ECHDC2, ECHS1, ECI2, ECM2, ECRG4, EDN1, EFCAB7, EFHB, EFHC1, EFHD1, EFNA2, EFNA4, EFNA5, EHHADH, ELF5, ELMO1, ELMO2, ELOVL3, EMB, EMC9, ENKD1, ENO3, ENOX1, ENPP1, ENPP3, ENPP4, ENTPD1, ENTREP1, EPB41L2, EPB41L3, EPB41L4B, EPCAM, EPHB1, EPHX2, EPS8L3, ERMP1, ETFRF1, ETNPPL, ETV5, EVC2, EYA1, EZH1, F3, FA2H, FAAH, FABP9, FAIM, FAM107B, FAM13A, FAM13C, FAM167A, FAM171A1, FAM180B, FAM181B, FAM228B, FAM234A, FAM234B, FAP, FAR2, FASN, FAT4, FBLN1, FBLN7, FBP1, FBP2, FBXO44, FBXO7, FBXW5, FCGRT, FCHO1, FDX1, FERMT2, FGF10, FGF13, FGF18, FGF2, FGF21, FGF22, FGF7, FGFBP1, FGL1, FGL2, FHL1, FHOD3, FIBIN, FILIP1, FITM1, FITM2, FKBP14, FKBP15, FKBP5, FLNC, FMN1, FMO2, FMO3, FMO5, FRY, FSD1L, FST, FXYD1, FYB2, GABARAPL1, GABBR1, GABRP, GADD45G, GAL3ST1, GALNT15, GAS6, GATA2, GATA3, GATM, GCC2, GCDH, GCNT1, GCNT4, GDAP1, GFPT2, GFRA1, GGACT, GHR, GJB1, GJB3, GJB4, GK5, GLI3, GLT8D2, GLUL, GLYATL2, GNAL, GNB4, GNE, GNG4, GNPTAB, GOLGA7B, GPAM, GPC4, GPD1, GPD1L, GPLD1, GPNMB, GPR146, GPR153, GPR155, GPR173, GPRC5D, GPRIN2, GRB14, GRIA3, GSN, GSPT2, GSTT1, GSTT2, GUCY1A1, HACD2, HACD3, HACL2, HADH, HAL, HAND2, HAPLN3, HDAC11, HEPHL1, HES2, HEXA, HNMT, HOXA4, HOXA5, HOXA6, HOXA7, HOXA9, HOXB3, HOXC8, HPGD, HSD17B10, HSD17B11, HSD17B12, HSD17B13, HSD3B1, HSPA1L, HSPB2, HSPB6, HSPB7, ICE2, ID2, ID4, IFFO1, IFI30, IFT122, IFT25, IFT52, IFT56, IFT57, IFT81, IGFBP1, IGIP, IL11RA, IL1R2, IL20RA, IL34, IL37, IL38, IL6ST, IL7R, INHBB, INIP, IP6K2, IQCB1, IQCE, IQCK, IQGAP2, IQSEC1, IRAG1, IRAK1BP1, IRAK2, IRF2, IRX1, IRX2, IRX4, IRX6, ISLR, ISM1, ISOC1, ITGA7, ITGB3, ITGB3BP, ITIH5, ITPKB, ITPR1, IVD, IZUMO4, JADE2, JAKMIP3, JCHAIN, JDP2, JPH1, JPH4, KANK2, KCNJ8, KCNMA1, KCNMB1, KCNMB4, KCTD13, KCTD18, KCTD6, KDSR, KHK, KIF27, KIT, KLF11, KLF15, KLHL22, KLHL23, KLHL24, KLHL26, KLHL29, KMT2C, KRT15, KRT18, KRT19, KRT25, KRT26, KRT27, KRT28, KRT31, KRT32, KRT33A, KRT34, KRT35, KRT40, KRT7, KRT72, KRT74, KRT75, KRT79, KRT8, KRT81, KRT82, KRT85, KRT86, KRTAP1-1, KRTAP10-8, KRTAP11-1, KRTAP12-2, KRTAP13-1, KRTAP3-1, KRTAP3-3, KRTAP4-7, KRTAP9-1, L3HYPDH, LAMA2, LAMB2, LAPTM4B, LARGE2, LCAT, LCN2, LDAH, LDOC1, LFNG, LGALS4, LGI1, LGR4, LHFPL5, LHX2, LIFR, LIN7B, LIPK, LIPM, LIX1, LMBRD2, LMO1, LMO2, LMOD1, LNPEP, LONRF1, LOX, LPAR2, LPIN2, LRAT, LRATD2, LRIG3, LRP11, LRP5, LRRC17, LRRC49, LRRN2, LRRN4CL, LTBP2, LTC4S, LTF, LVRN, LY6G6D, LY75, LYSMD2, LZTS2, MACROH2A2, MALT1, MAN1A1, MAOA, MAP1B, MAP3K13, MAP3K14, MARVELD1, MARVELD2, MARVELD3, MAT1A, MBOAT1, MBOAT2, MBOAT7, MBP, MCCC1, MCEE, MCF2L, MCFD2, MCRIP2, MCTP1, MEDAG, MEGF9, MEOX2, MERTK, METTL27, MEX3B, MFAP4, MFAP5, MGA, MGAT4A, MGLL, MGST1, MGST2, MIA, MICU3, MITF, MLEC, MLF1, MLLT3, MLPH, MMP7, MMRN1, MMUT, MOB3B, MOGAT2, MOGAT3, MOSPD1, MOSPD2, MOXD1, MPIG6B, MPZ, MS4A8, MSANTD2, MST1, MSX1, MT2A, MT4, MTERF3, MTHFR, MTMR11, MTUS1, MUC15, MUCL1, MUSTN1, MXRA5, MYB, MYCN, MYH11, MYLIP, MYLK, MYOC, MYOM1, MYOZ1, MZF1, NAA16, NAALADL2, NAB2, NADK2, NAMPT, NAP1L5, NBEA, NDN, NDNF, NDRG4, NECAB3, NEDD4L, NEDD9, NEIL1, NEK6, NEK7, NEUROD2, NEXN, NFATC1, NFE2L3, NFIA, NFIB, NFIX, NGEF, NGFR, NIBAN1, NINJ1, NKAPL, NKIRAS1, NME4, NNAT, NOSTRIN, NOVA1, NOXA1, NPAT, NPDC1, NPNT, NPR1, NPR3, NPTXR, NPY5R, NR1D1, NR1H3, NR2F2, NR3C1, NR5A2, NRGN, NRIP3, NTRK2, NTRK3, NUDT12, NUPR1, NUPR2, NXPE3, ODAD4, OLFML1, ORMDL3, OS9, OSR1, OSR2, OTOP1, OTOR, OTX1, P3H1, PADI3, PAIP2B, PAK3, PALD1, PARD3B, PARM1, PATZ1, PCBD1, PCBP4, PCCA, PCCB, PCDH18, PCDH7, PCDHAC2, PCID2, PCK2, PCNX4, PCOLCE2, PDCD7, PDE1A, PDE4A, PDE4DIP, PDE5A, PDE6D, PDGFB, PDGFRA, PDGFRL, PDK2, PDK3, PDK4, PDLIM3, PDLIM4, PDZD2, PDZK1, PDZRN3, PECAM1, PEG3, PENK, PER1, PEX10, PEX16, PEX26, PFN2, PGAP4, PGM5, PGRMC1, PHACTR1, PHF1, PHGR1, PHLDB1, PHYHD1, PHYHIP, PI16, PIERCE2, PIGL, PIGR, PIGS, PIGZ, PIK3C2G, PIK3IP1, PIK3R1, PIM2, PIR, PKD2, PKIB, PKN1, PLA2G2F, PLA2G4B, PLA2G6, PLA2G7, PLA2R1, PLAC9, PLBD1, PLCB1, PLCB4, PLCE1, PLCXD3, PLEKHF1, PLIN2, PLN, PLP1, PLPP3, PLPP4, PLPP6, PLSCR4, PLTP, PLXDC2, PMM1, PMP22, PNLDC1, PODN, POGZ, POLR3GL, PON3, POPDC3, POR, POSTN, PPARG, PPARGC1A, PPIL4, PPM1D, PPP1R14A, PPP1R1B, PPP1R36, PRDM8, PRELP, PRG4, PRKAB1, PRKAR1B, PRKCA, PRLR, PROCA1, PRODH, PROS1, PRPF40B, PRPSAP1, PRR15L, PRRG2, PSAPL1, PSMB10, PSPH, PTCH1, PTCH2, PTER, PTGDR, PTGDS, PTGER4, PTGIS, PTGR2, PTH1R, PTN, PTPDC1, PTPN18, PTPRD, PTPRU, PXMP4, PYGB, QPCTL, RAB15, RAB27A, RAB30, RAB3IL1, RADIL, RALGPS1, RAMP1, RASA3, RASD1, RASEF, RASL11B, RASSF9, RBAK, RBL2, RBM24, RBM38, RBM47, RBMS2, RBP4, RBPMS, RBPMS2, RCSD1, RDH16, RECK, REEP5, REM1, REPIN1, RETREG1, REV1, REV3L, RFTN2, RGCC, RGS1, RHBDD1, RHBDD2, RHOBTB2, RHOBTB3, RHPN2, RIC3, RIC8B, RILP, RIN2, RINL, RMDN3, RNASE4, RNF128, RNF130, RNF150, RNF157, RNF34, ROBO2, ROGDI, RORA, RORC, RPRD1A, RPRD2, RPS6KA5, RRAD, RRAGB, RTL5, RTTN, RUFY3, RUNX1T1, RUNX2, RXRA, RXRG, RYR2, S100A13, S100A3, S100A4, S1PR1, S1PR3, SALL2, SASH1, SATB1, SCARA5, SCARB1, SCGB2A2, SCN4B, SCRN3, SCUBE2, SDC3, SDHD, SEC14L4, SEC14L6, SECISBP2L, SELENOP, SENP7, SEPTIN6, SERPINA1, SERPINB10, SERPINB7, SERPINE2, SERPING1, SESN1, SETMAR, SFMBT1, SFMBT2, SGK2, SGPL1, SGPP1, SH3BGR, SHISA2, SHMT1, SHROOM1, SIPA1L1, SIRT1, SIRT3, SKAP2, SLC10A5, SLC12A7, SLC15A1, SLC16A11, SLC16A7, SLC19A3, SLC1A3, SLC22A17, SLC22A31, SLC22A5, SLC25A20, SLC25A22, SLC25A23, SLC25A29, SLC25A33, SLC25A34, SLC25A38, SLC26A7, SLC27A4, SLC29A1, SLC2A4, SLC30A3, SLC34A2, SLC35A1, SLC35D3, SLC35F3, SLC35G1, SLC37A2, SLC39A2, SLC39A8, SLC40A1, SLC43A1, SLC46A1, SLC60A1, SLC6A15, SLC6A4, SLC7A8, SLC9A2, SLCO2B1, SLCO3A1, SMARCD1, SMARCD2, SMARCD3, SMIM5, SMOC1, SMPD1, SMPDL3A, SNAPC4, SNX9, SOAT1, SOD3, SORBS2, SORBS3, SOX17, SOX4, SOX5, SP140L, SPARCL1, SPATA7, SPEF2, SPOCK2, SPOPL, SPP1, SPR, SPRY1, SPRY2, SPSB2, SPTBN1, SRCIN1, SRD5A3, SREBF1, SRGAP3, SRM, SSPN, ST3GAL5, ST7L, ST8SIA1, STARD5, STAT5A, STON1, STS, SULT1C4, SULT4A1, SUN2, SYBU, SYNE1, SYNE2, SYNE3, SYNPO2, SYT1, SYT11, SYTL4, TAB2, TACC1, TAF1A, TAGLN, TANC1, TBC1D24, TBCEL, TBXA2R, TCAF1, TCAIM, TCEA2, TCF12, TCF7L2, TCHHL1, TDO2, TENM4, TES, TET1, TEX264, TFAP2B, TGFB1I1, TGFBR3, THBS3, THEM5, THRA, THRSP, TIMP2, TIPE1, TJAP1, TLCD1, TLCD5, TLN2, TLR4, TLR5, TM7SF3, TMBIM6, TMCC3, TMEM102, TMEM107, TMEM109, TMEM132A, TMEM150A, TMEM175, TMEM200B, TMEM220, TMEM260, TMEM267, TMEM268, TMEM43, TMEM45A, TMOD2, TMT1A, TMTC1, TNFSF10, TNS1, TPD52L1, TPM2, TPP2, TPPP, TRIM14, TRIM2, TRIM36, TRIM47, TRIM65, TRMT10C, TSACC, TSC22D3, TSEN2, TSHZ1, TSKU, TSPAN13, TSPAN4, TTC28, TTC39B, TTC7A, TTLL10, TTLL4, TUBA8, TWIST1, TWNK, TXNIP, UBE2L6, UCHL1, UGT1A1, UNC13D, UNC93B1, UPK3B, URAD, USP2, USP20, USP28, USP46, UST, UTRN, VAMP1, VCAN, VEGFD, VIPR1, VIPR2, VPS26C, VPS37D, VPS9D1, VRK3, VTCN1, VWF, WASF3, WDR59, WFDC2, WIF1, WLS, WNT7B, WTIP, XPC, XRCC4, YIF1B, ZBTB16, ZBTB20, ZBTB41, ZC3H6, ZC3H7B, ZDHHC1, ZDHHC14, ZDHHC8, ZDHHC9, ZEB2, ZFP36L2, ZMIZ2, ZMYM3, ZMYM4, ZNF140, ZNF184, ZNF202, ZNF22, ZNF226, ZNF263, ZNF318, ZNF32, ZNF329, ZNF362, ZNF395, ZNF438, ZNF451, ZNF48, ZNF596, ZNF608, ZNF609, ZNF624, ZNF667, ZNF70, ZNF771, ZNF784, ZNF8, ZNF853, ZPBP
Column: 41598_2022_17111_MOESM1_ESM.xlsx-DOWN_M4-symbol
Caption: that good quality libraries with an average size of 7.7 million reads (S2 = **1**)  Supplementary Information 1

Genes (982): A2ML1, AATF, ABCE1, ABO, ABRACL, ABTB3, ACAT2, ACOT8, ACSL6, ACTB, ACTG1, ACTN1, ACTR3, ADAM8, ADAM9, ADAMTS4, ADORA2A, AFAP1, AGPAT1, AGPS, AHCYL2, AK1, AK2, AKR1B1, ALG14, ALG3, ALPL, ALYREF, ANKRD22, ANKRD9, ANLN, ANO1, ANXA1, ANXA3, AOPEP, APLNR, APOL3, APOO, ARAF, AREG, ARF3, ARG1, ARG2, ARHGAP27, ARHGEF39, ARID3A, ARL1, ARPP19, ARRB1, ASF1B, ASMTL, ASS1, AURKA, AURKB, AVEN, AVIL, B3GALNT2, B3GNT8, B4GALT5, BACE2, BAG3, BAIAP2L1, BAK1, BASP1, BCAM, BCL2A1, BCL2L11, BCL3, BDKRB2, BIN1, BLOC1S2, BMP1, BMP7, BNC1, BPNT2, BRINP1, BRMS1, BUB1, BUB1B, BZW1, C1GALT1, C1QTNF3, C1QTNF6, C2CD2L, CA2, CALCRL, CALM1, CALM2, CALM3, CALU, CANT1, CAPG, CAPN1, CARHSP1, CASP3, CASP4, CASS4, CBFB, CBX2, CCDC141, CCDC167, CCDC85C, CCL11, CCL2, CCL20, CCL21, CCL3, CCL5, CCL8, CCN4, CCNA2, CCNB1, CCNB2, CCR1, CCT5, CD14, CD27, CD300A, CD300H, CD320, CD40, CD47, CD68, CD69, CDA, CDC20, CDC42EP3, CDC6, CDCA2, CDCA3, CDCA8, CDCP1, CDH11, CDH3, CDK1, CDYL2, CELF1, CEMIP2, CENPA, CENPE, CENPH, CENPK, CENPN, CENPP, CENPT, CENPW, CEP19, CEP55, CEP78, CFL1, CHAF1B, CHEK2, CHI3L1, CHORDC1, CHRNA3, CISD2, CKAP2, CKAP2L, CKB, CKMT1A, CKS2, CLCF1, CLDN15, CNFN, CNKSR1, CNN2, CNN3, COL11A1, COL27A1, COL4A1, COL5A1, COMP, CORO1A, CORO2A, COTL1, COXFA4L2, CP, CPEB2, CPSF6, CPXM2, CRABP1, CRELD2, CRYL1, CSE1L, CSF3, CSF3R, CSK, CSRP2, CSTB, CTBP2, CTH, CTHRC1, CTPS1, CTSA, CTSL, CTSV, CTSZ, CWH43, CXCL2, CXCL3, CXCL5, CXCL8, CXCR1, CYB5B, CYCS, CYP27B1, CYP3A4, CYP51A1, CYRIB, CYTH4, CYTIP, DACT2, DAPK1, DBNL, DCBLD1, DCBLD2, DCTPP1, DDX19B, DDX39A, DENND3, DFFA, DHCR7, DIAPH3, DKKL1, DLGAP5, DNAJA1, DNAJB1, DNAJB11, DNAJB6, DNAJC15, DNASE1L1, DNASE1L3, DOCK4, DPP3, DSC2, DSE, DSEL, DSG3, DTL, DUSP2, DYNLL1, DYRK3, EAF1, EAF2, EFR3B, EHBP1L1, EHD1, EHD3, EIF2AK2, EIF2S1, EIF4E, EIF4EBP1, EIF6, ELF3, ELF4, ELL2, ELOVL5, EMD, ENAH, ENO1, ENTPD3, EPDR1, EPGN, EPHA2, EPSTI1, ERCC6L, EREG, ERO1A, ESM1, ESPL1, ETF1, ETHE1, ETS1, EZH2, FABP3, FABP4, FABP7, FADS1, FADS3, FAM110A, FAM111B, FAM131C, FAM162A, FAM20B, FAM229A, FAM89A, FANCD2, FARSA, FAS, FBL, FBLIM1, FBXW2, FCN1, FDFT1, FDPS, FEN1, FERMT1, FERMT3, FHL2, FHL3, FKBP10, FKBP11, FLNB, FLT4, FMNL2, FNDC1, FOS, FOSB, FOXF1, FOXP4, FPGS, FSCN1, FUNDC1, FXYD5, G3BP1, GAL, GAPDH, GAREM1, GARS1, GBE1, GCH1, GFRA2, GGCT, GGCX, GINS2, GJA1, GJB2, GJB6, GJC1, GK, GLIPR1, GLO1, GMFB, GNA12, GNA15, GNAI1, GNAI3, GNG12, GNG5, GOLT1B, GOT2, GPC1, GPCPD1, GPR15LG, GPR171, GPR18, GPR65, GPR68, GPRC5A, GPSM2, GPT2, GPX1, GPX7, GRB2, GRHL3, GRK6, GRN, GRP, GRWD1, GSPT1, GSTO1, GSTP1, GUSB, GYS1, H2AC6, H2AZ1, HAS3, HAUS1, HAUS7, HBEGF, HCCS, HCK, HDAC1, HELLS, HIF1A, HIKESHI, HIVEP3, HJURP, HK2, HMGCS1, HMOX2, HPRT1, HS3ST1, HSD11B1L, HSD17B2, HSP90B1, HSPA4L, HSPA5, HSPA8, HSPD1, HSPE1, HSPH1, HTR2A, HYAL1, HYCC1, HYOU1, IDH3A, IDI1, IER3, IGFBP2, IGFBP4, IGFL1, IGSF6, IL17F, IL18, IL1A, IL1B, IL1RN, IL23A, IL2RG, IL33, IL6, IMPDH1, INHBA, INPP1, INPP5A, IQGAP3, IRAK1, IREB2, IRF4, IRF7, ISG15, ISG20, ISYNA1, ITGA1, ITGB1, ITGB6, IVL, JMJD6, JPT1, JUNB, JUP, KCNT1, KCTD1, KDELR3, KDR, KIF11, KIF15, KIF20A, KIF22, KIF2C, KIFC1, KLC1, KLF5, KLHL40, KLK10, KPNA2, KRT14, KRT17, KRT5, KRT6A, KRT6B, LAD1, LAPTM5, LARP4B, LDHA, LDLR, LEO1, LETM1, LGALS1, LIMS1, LIPG, LLGL1, LMNA, LMNB1, LMNB2, LMTK3, LNX2, LOXL2, LPAR3, LPCAT1, LRP12, LRRC3B, LRRC59, LRRC8A, LRRC8C, LSM12, LXN, LYN, LYPLA1, LYZL1, MANF, MAP3K7CL, MAP3K8, MAP4K4, MAP7D1, MAPK14, MAPK6, MAPK8IP1, MAPKAPK3, MAPRE1, MARCKS, MARCKSL1, MASP1, MAST2, MCM10, MCM4, MCM5, MCM6, MCUB, ME3, MED28, MELK, MEOX1, MEX3D, MIB1, MICALL1, MID1, MIEN1, MIF, MIS18A, MIS18BP1, MIX23, MKI67, MKRN1, MMACHC, MME, MMP1, MMP12, MMP19, MMP28, MMP3, MMP9, MND1, MOB1A, MOB3A, MOCOS, MOV10, MPZL2, MRC2, MRPL12, MRPL55, MRPS10, MRPS12, MRPS17, MSN, MST1R, MT-ND6, MTCL1, MTFR2, MTHFD1L, MTREX, MVD, MVK, MVP, MX2, MYBBP1A, MYBL2, MYBPH, MYH9, MYL6B, MYO1B, MYO5A, MZB1, NAA15, NACC2, NANP, NCAPD2, NCAPG, NCBP2, NDRG1, NECTIN1, NEIL3, NFE2, NGF, NHERF1, NIP7, NKAIN1, NME2, NOCT, NOL6, NOLC1, NOP10, NOP56, NOS2, NOS3, NPM3, NQO2, NR4A1, NR4A3, NRG1, NSD2, NSDHL, NTMT1, NUCB2, NUDT21, NUDT5, NUF2, NUP160, NUP50, NUP93, NUS1, NXT1, ODC1, OLFML2B, OOEP, OPTN, ORAI2, ORC1, OSTN, OTUB1, OVOL2, P2RX5, P2RY2, P3H4, P4HB, PACS1, PARP14, PARPBP, PARVA, PAX3, PBK, PBX3, PCGF3, PCLAF, PCSK5, PDE4B, PDIA4, PDLIM1, PDLIM5, PDPN, PDXK, PFKFB2, PFKFB3, PFKP, PFN1, PGAM1, PGF, PGK1, PGM3, PGP, PHLDA1, PHLDA2, PI3, PIMREG, PINX1, PITX1, PKD2L1, PKM, PKP1, PKP2, PLA2G4A, PLAU, PLAUR, PLD1, PLD2, PLEK, PLEKHA4, PLIN3, PLK1, PLK2, PLPP2, PLSCR3, PLVAP, PMVK, POGLUT2, POLD1, POLR1D, POLR3B, POLR3G, POLRMT, PPA1, PPARD, PPIC, PPIF, PPIL1, PPIL3, PPM1G, PPP1R18, PPP2R1B, PPP2R2B, PRAG1, PRC1, PRDX5, PREX1, PRKAG2, PRKAR1A, PRKCD, PRRC1, PRSS12, PRSS23, PRSS35, PRUNE1, PRXL2A, PSAT1, PSMG2, PSTK, PSTPIP2, PTAFR, PTGFRN, PTGS2, PTHLH, PTPRE, PTTG1, PVR, PXDN, PYCR1, PYGL, PYM1, RAB10, RAB20, RAB27B, RAB31, RAB7A, RACGAP1, RAD51, RAN, RAP1B, RAP1GDS1, RAP2B, RARRES1, RCC1, RECQL4, REXO2, RFK, RHCG, RHNO1, RHOC, RHOD, RHOQ, RIPK3, RNASET2, RND1, RNF122, RNF126, RNF19B, RNF24, RNF38, RPL22L1, RPP21, RPS6KA1, RPS6KA4, RRAS2, RRM2, RSL1D1, RTCB, RTN2, RTN4RL2, RUBCNL, RUVBL1, S100A11, S100A12, S100A14, S100A16, S100A2, S100A8, S100A9, SACK1A, SAMD9, SAP30, SAPCD2, SAR1A, SAR1B, SAT1, SBNO2, SCD, SCN1B, SCNN1B, SCNN1D, SDC4, SDF2L1, SEC23A, SEC23B, SELE, SELL, SELP, SEPTIN10, SERF1A, SERP1, SERPINB1, SERPINB2, SERPINB4, SERPINB5, SERPINE1, SERPINH1, SERTM1, SFN, SFRP2, SFRP4, SGK1, SGMS2, SGO1, SH2D2A, SHISA5, SHMT2, SIPA1L2, SIX2, SKA1, SKA3, SLA, SLC16A1, SLC17A7, SLC17A9, SLC19A1, SLC20A1, SLC26A6, SLC28A3, SLC2A1, SLC2A3, SLC2A6, SLC35C1, SLC35D2, SLC35F6, SLC35G2, SLC39A14, SLC41A1, SLC43A3, SLC4A7, SLC5A1, SLC66A2, SLC6A14, SLC6A6, SLC6A8, SLC7A5, SLC9A1, SLCO4A1, SMAGP, SMIM8, SMN2, SMTN, SMTNL2, SMYD2, SNAI1, SNAP29, SNX10, SOD2, SPC24, SPC25, SPDL1, SPON2, SPTLC2, SPX, SQLE, SQOR, SRA1, SRGAP1, SRI, SRPX, SRSF3, STAC, STAM, STAP2, STC1, STC2, STEAP1, STIL, STK17B, STRA6, STX3, SULF1, SULT2B1, SURF6, SYTL2, TACC3, TAF13, TAGLN2, TAX1BP3, TBC1D2, TBC1D30, TBC1D7, TCAF2, TCEAL8, TCN1, TCP1, TENM2, TENT5B, TFPI, TFPI2, TFRC, TGM1, TGM2, TGM3, THBS2, THBS4, TIMM22, TIMM8A, TIMM9, TINAGL1, TK1, TLR2, TM4SF18, TM4SF5, TMED10, TMED7, TMEM100, TMEM119, TMEM126A, TMEM126B, TMEM156, TMEM158, TMEM171, TMEM190, TMEM40, TMEM45B, TMEM79, TMEM98, TMOD3, TMPRSS4, TMSB10, TMSB4X, TMX3, TNC, TNF, TNFAIP1, TNFAIP3, TNFRSF10D, TNFRSF12A, TNFRSF6B, TNFSF18, TOP1, TPGS2, TPI1, TPM4, TPMT, TRA2B, TRAF3, TRAF5, TRAPPC2, TRAPPC9, TREM1, TRIB3, TRIM6, TROAP, TRPV3, TSC22D2, TSLIG3A, TSPAN11, TSPAN17, TSPAN9, TSSK3, TTI2, TTK, TTR, TTYH2, TUBA1B, TUBA1C, TUBB, TUBB3, TWF2, TXN, TXNDC17, UBAP1, UBE2C, UBE2D3, UBE2E1, UBE2G2, UBE2N, UBE2S, UBE2V2, UBFD1, UGDH, UGP2, UHRF1, UPP1, UPRT, URB2, USP18, USP35, UTP4, VASP, VCAM1, VCAN, VEGFA, VEGFC, VLDLR, VNN2, VOPP1, VPREB3, VSNL1, WDHD1, WDR77, WNT5B, WWTR1, YKT6, YWHAQ, YWHAZ, ZC3H12A, ZNF185, ZNF207, ZNF296, ZNF706, ZNRD2
Column: 41598_2022_17111_MOESM1_ESM.xlsx-UP_M4_1-symbol
Caption: that good quality libraries with an average size of 7.7 million reads (S2 = **1**)  Supplementary Information 1

Paper: PMC9388621 (part 3 of 5)
